Paper: PMC12532624
Gene lists read by software from the paper's tables and supplementary files (Rummagene). Names were converted to human gene symbols, whatever the organism studied; row order is not kept.

Column: 40368_2025_1043_MOESM1_ESM.xlsx-Supplementary_Table_1-Unnamed_1
Genes (1911): CD63, DRG2, MYPN, PRG4, BSPH1, HSCB, VASH2, HMGB2, SLC31A2, MAP4, RBM15, OIT3, SMYD4, GRIN1, PKP3, SDK1, NUSAP1, DRC9, ERVH48-1, PPP6R2, ZIK1, PXDNL, TGM1, UBOX5, EYS, TES, CDC42BPB, TYRO3, HEBP2, TLR10, PLEC, NRDE2, ERI2, ZNF48, NCF4, MASTL, GRIA2, ECE2, DDB1, NSRP1, WAC, FUT6, GUCY2C, SLBP, OR1M1, TUBGCP5, SUPT6H, UQCRC2, OFD1, TICRR, MFAP1, ILF3, CNTD1, RNF40, NEFH, PLPP3, GRHL1, SNX15, WNT1, DDHD2, SMG6, POMT2, ZEB2, KNDC1, WNT9A, TMF1, SIN3A, GYS1, WDR74, RGPD1, COA1, KLF13, ANO1, ZNF28, POLR2B, MCM9, FCHO1, RUSC2, BST2, CEP63, SAP30, PLK1, TAF1L, THAP9, UAP1, MYO6, AFF4, ALG13, PKD1, MYH15, UBE3A, KLHL3, EDN3, SH2B2, NDNF, KHNYN, SBNO2, GPX7, PHF1, ITSN1, MEIOC, BRCA2, MAST4, VPS25, ALPK2, BRPF3, ABCD2, GBF1, LIMS1, ARMC5, ZNF44, SMC2, TFB1M, ZNF70, ST18, MAFF, CARF, AP3B2, RBM44, RIN1, GNA12, GRM6, ARAP2, STX1B, PDE6C, SPAST, INTS8, TRPM1, CD2AP, LMCD1, CBL, TTLL7, SPAG9, RBM12, SMC1B, TTLL9, VEPH1, TNS3, ATAD2, TRIM28, GRIA4, ECE1, RTTN, CASZ1, TCF12, DPP3, ICE1, RBL2, TENM4, ZC3H6, MUC20, ADCY7, HES7, TCAF1, DZIP3, NKD2, KMT2C, ROCK2, NCBP3, DRC8, MATN3, RING1, SKA3, RGL1, PARP9, MSH2, CBX4, SMC4, THRB, SBSN, PAK4, RGN, MYO1B, PPOX, SAFB2, GRHL2, WDR62, TXNRD3, HAUS1, ARNT, SCAF4, ZBED4, CARD9, RGS6, NOP14, GBP5, SYT10, XRCC1, SUCO, TBX5, SHOX, ABL2, PADI3, SKP1, ANKS3, DMTF1, DCP2, LEMD2, MDN1, CHD8, ABCA3, STMN3, MISP, KDM4F, TLL1, PCLO, RAD18, CENPI, ZNF473, RFX5, MYH14, MMP12, OBSL1, PPP6R3, ZNFX1, WDR26, PTPRO, PDIA4, DDX27, RRP12, RNF20, ADCY9, RBM23, BDP1, ARSK, GSTM3, ETNK2, GNAZ, ZGPAT, TEK, MUC16, TRAF7, MIB2, BCAS3, SLK, MED1, PTPRG, ZBBX, NKD1, MTMR4, BRWD3, PUS7L, PAK1, BTBD7, BIRC6, EGFR, EIF3C, NPRL2, PODN, SALL4, MXRA5, ELL, TRPS1, UACA, SCML2, PCM1, BRD1, PPRC1, GSDMB, RCC2, MRC1, P4HB, NUMA1, KNTC1, PBRM1, SRCAP, ITIH2, KISS1, ANK1, LYRM1, DMXL2, RHOT1, MMP16, AFG1L, ABCC3, DAB2, LTBP1, ATP23, SRRT, NEFL, FAM3C, SDHB, TECTA, KCNK5, MYO16, SYNE2, SLIT2, MPHOSPH9, MKLN1, SPEG, ASB8, LATS1, ANAPC5, NUCB2, MYO15A, KCNRG, XPOT, ABCA2, LTN1, ABCA5, STAG2, TRAF5, UTP3, ZNF43, CDK17, IMPG2, PCBP1, BRDT, DUS4L, HEXB, ZMYM2, FEN1, WNT4, KLC2, MARK1, TMCC3, CPLX2, TGM7, AZI2, TMED6, MAGI2, SYNE1, SKIC2, TDRD9, NPAT, ADCY1, NOC2L, MYH4, NFX1, LDLR, PUS3, HUS1, ATRX, KIAA1217, ZC3H4, ARID2, S1PR1, GTF2I, IRF5, EPHA3, PPP4C, LRIG3, AOAH, RBP1, PSME4, EVI5, MROH1, ADAP2, ANLN, TRIM5, NTRK2, MED12, NBEA, DIDO1, NDST1, HMOX1, SOX30, NBAS, CDKL1, SNX8, CHD1, DSC2, KCNQ5, TPP2, PARP12, IL9, CABP1, MACC1, TGFB3, PRAME, HHIP, MANEA, PHIP, TCF20, RFC1, BMP2K, CSMD2, ZFP82, ERCC4, LYRM9, PACS1, ASTN2, SYT17, STRBP, DDX3Y, NPS, GPD2, RARG, PRDX6, PURG, BTBD3, GRIA3, SUN1, TTC22, SRPX, TTF1, FCER2, ZBED6, RHPN1, BAZ1B, MLLT3, GCN1, PREB, MBL2, MICB, DBR1, SEC63, EPAS1, TTC5, CUL5, HMMR, NYX, PLCB3, GDF6, NEMP1, PURA, HPF1, PARP4, KDM5D, TACC2, UGT8, FMNL3, STAG1, PI4KA, RWDD3, FOXO3, RENBP, LTBP4, XPO6, PIN4, BCOR, ZP1, PLOD3, ARMS2, ADCY6, KDM3B, TMLHE, LYN, RSF1, DISP3, ZBP1, DRD3, IRF2, GPX4, CYLC1, CAGE1, RBBP8, MFAP3, ITPR1, NUCKS1, ESR2, DTHD1, THBS2, EYA3, VPS35, COPG2, PPP4R2, KCMF1, FAT1, ARL4D, GRIK1, CNOT2, SELENOS, ZMYM3, NR6A1, DGKG, KMT2E, ELP1, CASP5, OVGP1, DDX4, THSD4, RORC, TNNT3, PTPRC, PPP1R12A, NF1, CDK9, ATE1, SMYD1, NEO1, ATM, TENM2, ARAF, MTUS2, SENP6, ISYNA1, DOC2B, MYZAP, FBN3, KIF2C, TRRAP, ERF, PTPRJ, UTP20, GANAB, FSTL5, PPIA, KDM4A, F11R, ING3, AJM1, THOC2, NLRP8, KCNC1, L1CAM, FANK1, MORC4, USPL1, MTMR6, KDM5A, SHH, MACF1, MYO1E, FOXN1, PSIP1, TTBK1, PROM1, VWA8, LCA5L, WLS, CCDC88C, EFR3A, FBLN5, GLI4, BTAF1, IFNE, FBXW5, KRT85, SF3B1, NRG3, DCTN4, CTCF, MMRN1, RYR2, TSC2, ZFAT, APOB, LIN54, TYW2, OR6P1, ADCY8, NEBL, TAF8, TAF15, TRAK2, SURF2, STIM1, SFI1, PTCD2, JMY, PDIA2, TEX2, S1PR3, KCNH6, RIN3, NPAS2, ASH1L, CALR, TET1, ASB18, PGS1, TTC16, PAN2, BAZ2A, KIF7, XRCC6, TNXB, NUCB1, KIF23, ERFL, OGDHL, MTCL1, UBR5, LRP4, AIF1, SEPTIN8, UBXN4, AREL1, CAPS2, TERT, CLK3, PPP1R12B, HDAC6, ENPP2, PDZD4, TXLNA, TIGD1, P4HTM, INO80, DNAAF2, ASPNAT, SMYD3, CLCN6, DRC2, VASN, FANCB, MID2, IPMK, DIS3, EDRF1, FZD1, ITSN2, PAMR1, DDX6, NUP93, MCM5, RBM45, GRIP1, LCNL1, MAP1A, GRM1, FIG4, ROS1, CFTR, MYO10, NINL, WDFY4, ASB2, MESP1, JAG1, ZFR, LRRK2, ABCG8, PCCA, PHF2, NOL8, TAF2, FAF2, G3BP2, EHBP1, MST1R, HYCC2, TPRN, SPAG8, FAAH, NOL10, WDR64, ZEB1, ERO1A, CASQ2, HBZ, VCAN, ZIM2, TRPM4, TBX10, SERPINF2, RASA1, XDH, SMOC1, FLII, ERCC6, AIMP1, PLCL1, TRPM2, TNKS, RIBC2, ASPM, MIDN, DKK3, INPP5D, TMC6, BFSP1, MSH6, NOB1, ZFP2, TTC1, CCDC88A, MOBP, PLVAP, HMGXB3, ARK2C, OGA, CPT1A, TPCN1, RGS5, MORC2, MOV10, PLK2, ORC2, PTK2, UTP25, TBCC, EEA1, VN1R3, MEP1B, INSM2, CPAP, SIX5, IRF7, LUM, KRABD3, WDR72, TMCO1, SNX25, CHD7, IFT56, AFP, WDR11, RGS4, KDM4B, RPAP3, FOLR3, CISD3, NCAN, KIF2A, AKAP6, AP1G1, DUOX2, HERC4, PER3, SLIT3, SAXO1, PRAG1, PALS2, TYW5, KCNQ3, BSN, EPG5, ELF4, ECI2, TNKS2, FCGBP, TBX22, FBXO7, MICU3, PPM1E, WNK1, HFM1, SYNRG, SCN5A, ODAD4, LAS1L, MTARC2, ELF3, GPKOW, MTREX, WWOX, CASC3, PNISR, GBP2, HELZ2, WWC2, HIPK1, TTBK2, PDIA5, KRT86, IRAK3, TXNIP, MSL1, SYCP2, RAB29, UBQLN2, AHDC1, LTV1, ARMC2, SPART, LOXL2, ZNF26, MTCL3, POLK, SYTL5, KIFBP, SLC24A2, SMC6, LAMB3, MYO1H, COBL, PTH2R, TMA7, MCPH1, DCAF4, IFIH1, RTN3, RPGRIP1L, GIN1, EVC, DGKI, MYL11, PISD, ACACB, HMCN1, MMRN2, CTU1, SP7, SULT2B1, IKZF3, AP2A1, EBF4, BCO1, CSF1, ARTN, THAP5, DTX4, PREX1, STAC3, LAGE3, DMXL1, TMX2, DCST1, MAST2, AP2A2, FNBP4, CDC42BPA, ADD2, SCRIB, PECAM1, NELFB, TNNI3, DNMBP, TMCO4, IL1B, SMAP2, CDCA5, PATJ, LIMA1, EVC2, EPN3, RBM5, GRM5, ERBB4, GUCD1, THOC6, CLCA4, RBM34, LHX8, POLR3D, AGAP2, TJAP1, FRYL, RAG1, RSRC2, LAMA3, EPCIP, TPH2, ZNF7, TBL2, TTC17, CSTF1, BAZ2B, GREB1, XPO5, PDK2, FAT3, MCM2, STIM2, CLINT1, CCNF, PRPH2, RAI1, UBN1, N4BP3, ARSH, GRIK2, MYO5A, UBA6, BTBD8, RASEF, MYT1L, OXSR1, MYH16, ASXL2, MCUR1, WNT8A, FBXO15, NFIB, HERC2, MOXD1, PPIL2, DCAF7, ULK4, SPEN, CPEB4, SLC30A4, TUT4, PER1, IPO9, CHPF2, DCC, FANCM, ARSG, DGKK, EVPL, TPM3, TWF1, CHIA, RPAP1, SCN2A, CNGA3, MYEF2, MYO7A, CNOT1, PTTG1, IREB2, MYOM1, NRP1, ACTN4, MYO9A, THOC3, SCARF2, HECW1, TNNT1, RINT1, TASOR, UBE3B, FHOD1, NAGS, POTEI, TDRD7, PINX1, DNM2, ARSL, PEG3, SBF1, STC2, KNOP1, GNL3L, UFC1, TNFSF12, FGD3, IFT25, DDX51, DACH2, TEKT1, GULP1, ESRP2, MAP6, FRMD5, REL, MMP3, LMX1A, BARD1, IKBKE, WDR35, GHDC, PSME2, SUPT20H, MYO9B, BACH1, SMC5, TSTD2, NFRKB, KCNJ1, BEND7, SIM1, EIF3D, TBX3, FEM1B, XRRA1, BRAP, AGGF1, MEPE, MYLK, PLA2R1, KCNH1, CKAP2, PLCE1, COPB2, ITPR2, ARMC9, BSCL2, DMAP1, RIC8B, STOX2, FNDC1, CMYA5, KIF15, ERN1, PHB1, SRPK1, STAG3, SAMD3, CPEB1, DRC11, NOL3, PAEP, PROB1, KIF4A, CPSF2, ACSL4, PAN3, CLCC1, TMTC2, CDCA2, BSDC1, EGR2, EIF3B, MUC2, PHF19, NEFM, VWA3A, ZZEF1, COPA, FSIP1, PANK3, LDHC, KCNV1, HTT, RBM46, BEND4, MEI1, HIF1A, NWD2, VAPA, COG3, YKT6, AGRN, UBTF, NCKAP1L, WDR17, PGBD1, NASP, LRFN5, ITPR3, GDPD3, ACSL3, SLC25A6, FRG2, ENTR1, DOCK1, RTL5, GLB1L, SLC25A27, DCX, KIF5B, ANO10, RSAD2, EPHA4, TDRD6, BNC1, NFE2, IDS, PRDM8, CNNM1, PDE2A, FEZ2, RELN, BCAR3, DHRS7, PDIA6, MAP1S, DPH7, KRT8, NID2, UTRN, AKAP9, TNIP1, XAF1, KSR2, KCNT2, SMC1A, OLA1, FRY, BEST1, LMNB2, DNAI4, DSG3, ZNF57, WDCP, COIL, BRWD1, PCDH7, LUZP4, KDM2B, CCN6, PPP1R3A, BRMS1, MYO7B, GPR31, POP1, IDE, INKA2, MORC1, GBP6, MAP2K1, TAB2, SGO1, SGCA, ATG9A, EIPR1, SCAP, GREM1, HTR5A, MAPK8IP1, COQ9, TCHP, SERPINE1, EIF3H, RPA1, UBAC1, SC5D, LOXL1, BRD3, AFF1, NEIL3, HIP1R, SSX3, IER3, PIGR, SHC3, FAM3D, ANXA6, LPIN3, ZNF66, SSH1, CHD2, SASS6, PTCD3, TLN1, NXPH1, TCHH, WNT7B, CTSE, SON, NFASC, CSMD3, ILK, DSG4, NPR1, PPP1R13L, ZNF91, STAB2, FN1, KMT2D, ZW10, RIMS1, TRUB2, CDK12, MOAP1, CHD6, NEK5, PROX1, HPS5, PKN2, TRPA1, POP7, VBP1, ASXL1, PRPF18, ZAN, TIGD7, APOL6, SYDE2, CTDP1, CD72, IGF1R, MAP1B, SYCE2, PPIG, SETD5, LRP1, DPRX, PDE4B, ACRBP, MYL3, DHX57, MMP10, NHS, VAV3, KRT7, PKD2, GPR6, HSDL2, RTRAF, ADAM7, PDZD2, SIN3B, TKT, IKBKG, ETS1, LAMA2, TRIT1, TRMT6, PLCD3, KIF3C, HERC1, CENPF, POFUT3, ADAM8, ASB1, KIN, ACSM4, TAF1D, SFPQ, LRCH4, CLIP1, OCM, FXR2, ECEL1, ICAM1, DOCK7, IBTK, ZGRF1, MPND, STAT1, MCTP1, KIF27, NPAS4, AP2M1, ANK2, LUZP1, UTP15, MYH7, GAMT, PTPRB, HLTF, LCAT, ZPLD1, PTEN, SPIN1, PRKX, PLAG1, NOS2, PML, EIF3A, WDR87, AURKC, OR4D1, SPRTN, IQCM, PLCB4, TRAK1, IL5RA, SGF29, SH2B1, NCOR1, PRRT3, OBP2B, GPD1L, PARP1, NAV1, PAFAH1B1, SFRP4, ERFE, ZNF74, EPHB2, ZNF41, RGS22, AIFM3, DPM1, HAO1, LASP1, BMI1, AGO3, NPHP1, LRP2, SCLT1, CPSF3, OSGEP, DHX16, HYOU1, BMAL1, HYLS1, IHH, PARPBP, OTOF, POLDIP3, AP1B1, ETV1, NRAP, SULT1A2, SNTG2, HM13, GCNT3, SPAG7, THAP4, BANK1, SSRP1, GPR4, LNP1, TXLNG, ADAM2, AKT3, CHMP6, FCMR, KLKB1, NSUN4, TRPV5, DPP10, FMN2, OTOG, GABPA, KLF4, SPTA1, TLR1, GNL1, DYDC1, RBM19, ENOX2, SCN7A, EPB41, MUC4, VRTN, KDM6B, FAT4, DPYS, PLD1, MYO5C, WBP4, DDC, PICK1, PACS2, AIPL1, WRN, FOXR1, AXIN2, FGD6, JADE3, MCF2, CSDE1, REEP5, MEPCE, CDKL3, LHPP, GCSAM, SLU7, ZFP41, EPHB1, SET, MYH9, GMIP, UQCC5, UNC80, GRID1, CMIP, PANK1, GPC2, TEX10, STT3B, NELFE, GRAP2, HLA-B, CDYL2, LCA5, GCC2, KRIT1, CWC25, STK35, PDPK1, CD4, AIFM1, ABCC5, MAK, MBNL1, SEPTIN9, BFSP2, PCGF6, CCNE1, ACOT8, PABPC5, NXPE2, IRF4, BRIP1, PCCB, THOC5, F13B, VWF, CHD3, IL10, ALLC, STX7, DHX37, NUP62, TRPC6, CEP85, CASS4, DAAM1, LRP1B, LACTB, CLIP2, WDTC1, CGAS, DCDC1, TEN1, IMPG1, HELZ, ERAP2, DCLK2, NLGN3, TTLL3, SALL3, SACS, WDHD1, PHC3, SRRM1, DACT3, KIF3B, FOXQ1, PQBP1, CPED1, BRSK1, SLC25A10, VWA3B, MEF2B, FGD5, DIP2A, ZNRF1, POSTN, TMEM259, ATP7A, KIF14, DNHD1, KCNB1, GPAT2, RTP3, TLR9, TSG101, SAMD9, RFC4, MON2, TMPRSS15, USH2A, ASNS, MTUS1, CLVS1, PSG4, PSME3, KCNK4, TTC27, TCF25, CIAO3, SERPINF1, MFN2, DNAH9, COPG1, AKAP4, NEK9, CHD5, KLHL5, TSHZ3, STX5, MED17, PTPRK, CXCR2, IRX3, DHX34, EXPH5, COPB1, ASAP2, HSPA9, CELF2, TPX2, DMD, PEAK1, ZFP69, RP2, LDHAL6B, CEP76, CGNL1, GRM8, FCN1, ALDH5A1, POLR3E, WDR97, DOK4, ST14, ISL2, OSMR, ABR, COA3, PPP4R4, VIPAS39, VAPB, MED27, LCE2D, NNMT, TIAM2, DBF4, RASA3, ERBIN, CRIM1, CNGB1, KDM5C, AQR, EPHA8, OR6B1, TLR2, ASXL3, MMAB, XIRP2, C2, FREM1, NOXO1, DDX60, CALR3, BEST3, M1AP, KIF4B, C11orf65, GRIK5, JPH2, ASCC3, GATB, ATF7IP, NOD1, SOCS5, CIP2A, TBX2, SMG8, SRRM4, ZMAT1, FHL1, MBD4, ANO5, PPP6R1, MIEF2, COL4A5, SETD6, NRK, SKIL, MRC2, DAXX, MEFV, CD300LB, CDH11, WASL, WDR70, SHQ1, STAP1, DNAI1, IQCE, TRA2A, SOX5, BICD1, EIF3E, CARD8, ADARB1, CENPE, SRRM2, UFL1, WDR36, FMNL1, CCT6A, WDR33, RSRP1, DISP2, CCNH, BMP7, RBM26, REST, KCNQ2, RGS3, SELENOH, WNK2, SAXO3, PLCL2, AP2S1, BRD7, ANXA1, RSPH3, TBX18, REV3L, MSMP, TTLL4, PEPD, RLF, TTPA, ZHX1, ZNF45, SERPINA1, CHST4, VPS54, AMOT, EFNA1, KDM4D, SF3B2, CENPA, WDR6, MAGI1, CNTN1, GDF2, DDX56, OGT, ZBED1, SFTPD, WDR12, NAV2, SMC3, ASPN, ST6GAL1, TENM3, SYTL3, RTN4, HGS, SHOC2, SNIP1, BPTF, RUBCNL, ECT2, ERCC5, PRKDC, CHD9, ITGB3BP, RBM47, FRAS1, ST3GAL5, ZNF90, USE1, TAOK1, VWA7, DNMT1, PWWP4, ELOA, WDR41, GALC, ABCC8, SPATA19, DUS2, ATF7IP2, SH2D6, LMNA, FTO, SYNE3, MYH11, CTCFL, KMT2A, FUT7, EFHC2, DZIP1, FAS, ZFPM1, PCNT, BLMH, HBG1, OR6C4, U2AF2, LRRN2, EDC4, CHAF1A, NOP9, APOC4, RB1, DDX5, SKI, NXPH3, RBM28, SIK2, ODF2L, LMNB1, SUFU, KIF12, LAMC2, FREM2, IRAG2, SYCP1, CHD4, TULP4, TTC14, CHAF1B, RYR3, SENP7, BRME1, SAXO6, STIP1, TMT1A, LGI1, PREP, NAAA, HADHA, MROH5, RUFY4, RIMS2, NOL4, MED16, HAND1, MYH3, PROZ, SYNJ2, MUC12, SMG1, HIP1, IQCH, OCRL, GPR85, DDX46, NCF2, OXR1, ANXA4, PYGB, JADE1, MCM4, NOX1, TSR1, AP4E1, CD22, WNT11, HAUS4, ERN2, SUZ12, LRBA, NSUN2, ATAD5, ANKH, CFHR5, XYLT1, PCSK1, CABYR, ALMS1, USP9X, BLTP1, ESF1, OPTN, TAMM41, MCTP2, PDCD11, NDC80, ATG2A, CCNB1, CSPP1, A2ML1, ATXN10, TET3, SNW1, CEBPZ, SNX31, TONSL, THAP2, FCF1, FLNC, DHX15, MED13, DKK4, VLDLR, ABCA4, QSER1, ZFHX4, CNTN4, SETD3, RPN1, TRIO, XAB2, ANK3, LIMK2, FCRL2, HYDIN, PYGL, BUB1, NEMF, SGO2, PSMD3, NUBP2, AHI1, FSTL1, LMO7, KTN1, NAA15, LENG8, CLIC3, ORM1, PPP5C, WWC1, SVOP, C1RL, MMEL1, PXDN, MORN3, ENPP4, EXOC6, DNAI3, NIN, CREM, TSKS, NFKB1, NIPBL, SRSF7, KPLCE, SENP5, PCF11, DCUN1D1, CLXN, ZCRB1, SHC4, XPO4, LRMDA, EXO1, ZACN, CNTLN, CPT2, RFNG, NEK7, EIF2D, TIAM1, MRTFB, DNAI7, ERMP1, LHX5, UGDH, SEC62, NFYB, RGS14, GLI3, SETD2, LSR, LZTS2, ERBB3, FSIP2, RELL1, CIDEA, ELMO2, KALRN, CWC22, HELLS, NDEL1, RASAL2, ADAR, LY75, MYL6B, SACM1L, CKAP5, CCDC59, LSM11, PIBF1, NUP98, NSD1, RNF32, BLNK, ACACA, FYCO1, PIANP, FAN1, AHSG, TTF2, GGPS1, FBXW4, MYOM2, DRC7, SERPINA3, AGPS, LCN1, TIMP1, DLG5, PGM1, NAV3, CCP110, KDM5B, MX1, CAP2, CCER1, OBSCN, PDZD7, DDX42, PRDM1, ZMYM6, FZD8, GCFC2, HIPK4, YLPM1, POC5, CPSF4, TACC3, STAB1, CHERP, NCLN, KDM6A, CSAD, REV1, HKDC1, DCLK3, U2SURP, SCIN, EPPK1, CPSF1, RIGI, MTF1, EXOC1, CYLD, PUS7, KIF1C, WWC3, ACOT9, SIK3, LYG1, RAD50, XRN1, TEX35, NFXL1, PPIL4, KCNH4, DOCK9, GSTA4, ZIM3, NHSL1, TOP1, LTBP2, MTBP, MEN1, ACTG1, POGZ, MGA, TP53, TEC, PDE9A, BROX, WNT16, SLF2, WDR19, LRRC9, MKRN3, PALLD, TRAF2, ANXA11, CUX1, MCM6, PIAS1, CAAP1, RSPO3, PLCG2, GPRASP3, UPF1, CDC42BPG, PIK3R2

Column: 40368_2025_1043_MOESM1_ESM.xlsx-Supplementary_Table2-Unnamed_1
Genes (384): THOC2, RAG1, UAP1, AMOT, MXRA5, PPOX, TRPC6, CALB2, GLI4, ZNF74, TIAM1, ITGB3BP, KCNK4, DAB2, ORC2, ANXA4, ZBED6, TSR1, HAND1, OCM, CASC3, LRMDA, FANCB, BLNK, SYT17, BRPF3, LDHC, RCC2, TNKS2, RAB4A, GPKOW, PTPRO, SCLT1, RASA3, GCSAM, LSR, DSG4, SLC31A2, CHD4, OBSCN, SUZ12, ACTN4, RUBCNL, MYL6B, TUT4, ZC3H4, TRRAP, SHH, VN1R5, BTBD8, COPB1, PROZ, MASTL, TASOR, FBLN5, IREB2, STAG1, DUS4L, ASPNAT, IRX3, DRC2, TEX35, LOXL1, BEST1, ARMC9, DKK4, ATG2A, DRC8, BAZ2B, TIGD7, IPMK, RAB23, PPP1R3A, TEKT1, PANK3, ATG9A, SFTPD, TIMP1, RPAP3, PRPH2, ANO10, OR1M1, PODN, SCAF4, MYO10, EGR2, RUFY4, AZI2, ACSM4, POSTN, PEAK1, RELL1, RBBP8, S1PR1, CTSE, ATF7IP2, IL1B, LCE2D, RGN, FUT7, AIPL1, NXPH1, GCN1, SERPINA3, PMM2, OBP2B, ZNF7, PARPBP, EXPH5, MBL2, SYNE1, HSCB, PALS2, MATN3, OSGEP, SAXO1, HHIP, ERFE, SNTG2, WDTC1, PCLO, FAN1, CHAF1B, IKBKG, TLR2, TAOK1, DNAH9, BACH1, IER3, HAO1, DCAF4, OXR1, MSH2, KIN, IKBKE, KISS1, THSD4, FCF1, DPH7, RPGRIP1L, ARL4D, TAF15, PXDNL, LCA5L, OR6C4, TRMT6, ERBIN, TNFSF12, BBS4, NR4A2, REEP5, THAP4, CSMD3, EIF3C, CNTLN, RAB4B, IQCH, DBR1, MAP6, MROH5, HMGXB3, TACC2, REV3L, SMC3, PNKP, MYO6, AGGF1, VAPA, BLMH, HADHA, KNDC1, RNF40, TDRD7, MAP2K1, FOXQ1, COBL, DDC, MTBP, HACD1, WWOX, GALC, PAXX, POC5, LEMD2, IL9, CXCR5, VWC2, GULP1, STC2, ADCY6, HESX1, FAM3D, HM13, ECEL1, TBX5, FCER2, NXPH3, MMP10, DISP3, EPAS1, IFTAP, ACSL3, CGAS, EDN3, MISP, PTTG1, NCAN, RGL1, ELP1, SERPINE1, CARD8, C1S, CCNF, OR6P1, NAAA, FRMD5, WNT16, USP9X, UFC1, TDRD6, BCAS3, GDF2, DHRS7, DCAF7, PICK1, CISD3, G3BP2, RSAD2, POLDIP3, MMP3, CD4, OCRL, KTN1, DGKG, PHF6, MFAP3, GRM6, TBX10, TRAF2, PIANP, BNC1, GRAP2, RUSC2, TLN1, NRP1, CHMP6, HBZ, C1RL, POLR3E, DACH2, GDF6, XIRP2, SELENOS, ELL, TSHZ3, FOXN1, CDCA2, ADAM2, TXLNA, VWA7, NUCB1, PCSK1, PTPRG, PER1, NXPE2, S1PR3, ESRP2, TENT4B, GPBP1, CYLD, SUN1, DHX34, BAZ2A, ABCA2, VPS35, FREM1, GGPS1, STAG3, ADAM7, CTCF, TRIP6, SYT10, XPOT, SGCA, OGDHL, AGPS, PCBP1, ERCC5, GPR4, NHS, DCTN4, HMOX1, GRIA4, IBTK, ACTG1, ATF7IP, MYH3, DYDC1, CHIA, ENOX2, KLHL3, CHD7, CXCR2, PHB1, KIAA1217, DPRX, KCNK5, SHQ1, DZIP3, TTPA, GRM1, PDZD7, EHMT2, IDE, FBXW4, MUC20, NFYB, XRRA1, HYLS1, OPTN, MTUS1, MTUS2, GPR31, PURA, PDE4B, RB1, BROX, DNM2, POGZ, SON, VLDLR, EVI5, PROX1, MEP1B, TSSK4, POTEI, DIP2A, ZNRF1, OXSR1, OVGP1, EPHA8, MYL3, UBOX5, MOAP1, PDE1C, VILL, ENTR1, LYG1, PARP9, NEK7, QSER1, CNGB1, TBCC, RFC1, ERFL, FLNC, LHPP, HERC4, SMC2, IRAG2, BMI1, HAUS1, VASH2, TTBK1, RSRC2, ROS1, BUB1, WWC2, AIF1, SAP30, PLVAP, PADI3, DDX52, CDK9, JAG1, VPS54, ARMS2, MX1, ASXL3, CNTD1, NNMT, TYW2, SPAG8, RIC8B
